Paper: PMC5374547 (part 2 of 5)
Gene lists read by software from the paper's tables and supplementary files (Rummagene). Names were converted to human gene symbols, whatever the organism studied; row order is not kept.

Column: 12859_2017_1467_MOESM1_ESM.xlsx-Module_2-miRNA_sponges_1213; 12859_2017_1467_MOESM1_ESM.xlsx-Module_2-Unnamed_4
Genes (1205): AASS, ABCA1, ABCA10, ABCA5, ABCA8, ABCA9, ABCB1, ABCB5, ABCC9, ABCD2, ABHD6, ABI3BP, ABLIM1, ACACB, ACAD11, ACADL, ACADS, ACO1, ACSBG1, ACSL4, ACSM5, ACSS2, ACVR1C, ACVR2A, ACVRL1, ADAM33, ADAMTS1, ADAMTS18, ADAMTS3, ADAMTS5, ADAMTS9, ADAMTSL4, ADD1, ADD3, ADGRA2, ADGRB3, ADGRD1, ADGRF5, ADGRL2, ADGRL3, ADGRL4, ADH1B, ADH4, ADH5, ADIPOQ, ADM, ADPRH, ADRA1B, ADRB1, ADRB2, AFAP1L1, AFF1, AGMO, AGO4, AHNAK, AIFM2, AK3, AKAP12, AKAP19, AKAP7, ALAD, ALDH1A1, ALDH1A2, ALKAL2, AMOTL1, AMOTL2, AMT, ANGPT1, ANGPTL1, ANGPTL2, ANGPTL5, ANGPTL7, ANK2, ANKDD1A, ANKMY2, ANKRD29, ANKRD53, ANO3, ANO6, ANTXR2, AOC3, AOX1, APCDD1, AQP1, ARAP3, ARHGAP10, ARHGAP20, ARHGAP21, ARHGAP23, ARHGAP24, ARHGAP31, ARHGAP42, ARHGAP6, ARHGEF10, ARHGEF15, ARHGEF4, ARHGEF40, ARHGEF6, ARHGEF7, ARID4A, ARID5B, ARL4A, ARRB1, ARRDC4, ASB1, ASPNAT, ATG14, ATOH8, ATP1A2, ATP1B2, ATP2B4, ATP8B4, ATXN1L, AVPR1A, AVPR2, B3GALT1, B3GALT2, B4GALT6, BCL2L2, BCL6, BHLHE41, BHMT2, BLCAP, BLTP1, BMP2, BMP3, BMP6, BMPER, BMPR2, BNIP2, BOC, BTBD7, BTNL9, C10orf90, C14orf180, C19orf12, C1QTNF1, C1QTNF7, C1QTNF9, C22orf39, C2CD2, C6, C6orf120, CA3, CACHD1, CADM3, CALB2, CALCOCO1, CALD1, CALN1, CAPN3, CARD6, CASQ2, CAT, CAV1, CAV2, CAVIN1, CAVIN2, CBX6, CBX7, CCDC141, CCDC152, CCDC178, CCDC3, CCDC50, CCDC69, CCDC80, CCDC82, CCDC85A, CCL16, CCM2L, CCND2, CCNDBP1, CCNG1, CD200, CD209, CD300LG, CD302, CD34, CD36, CD93, CD99L2, CDADC1, CDC14B, CDC42EP2, CDH13, CDH23, CDH5, CDKN1C, CDO1, CELF2, CEP68, CEP85L, CERT1, CES2, CFL2, CHL1, CHRDL1, CHST3, CHST7, CITED2, CLASP1, CLCN4, CLCN6, CLDN11, CLDN5, CLEC1A, CLIC2, CLIC5, CLIP4, CLMP, CNKSR2, CNN1, CNRIP1, CNTFR, COBLL1, COL14A1, COL6A6, COLGALT2, CORO2B, CPEB1, CPED1, CPNE8, CREB5, CREBL2, CREBRF, CRHBP, CRIM1, CRTAC1, CRTAP, CRY2, CRYBG3, CSF1, CSGALNACT1, CSRNP1, CTDSP2, CTIF, CTTNBP2, CUBN, CX3CL1, CXCL12, CXCL14, CXCL2, CXCR2, CYB5R3, CYBRD1, CYGB, CYP26B1, CYP2U1, CYP3A4, CYP46A1, CYP7A1, CYRIA, CYTH3, CYYR1, CZIB, DAAM2, DAB2, DAB2IP, DACT2, DBX2, DCN, DCP1A, DCUN1D3, DDIT4L, DDX3X, DEFB132, DENND2C, DENND5A, DENND5B, DEPP1, DES, DGAT2, DHRS12, DIAPH2, DIP2C, DIPK1A, DIPK2B, DIXDC1, DLC1, DLGAP2, DLL1, DLL4, DMRT2, DMRT3, DMTN, DMXL1, DNAAF9, DNAJB4, DNAJC18, DNAJC27, DNER, DOC2B, DOCK4, DOCK9, DORIP1, DPT, DPY19L2, DPYD, DPYSL2, DSE, DSEL, DST, DTWD1, DTX1, DUSP1, DUSP3, DUSP6, EBF1, EBF2, EBF3, ECHDC1, ECHDC3, ECM2, EDA, EDNRB, EEA1, EEPD1, EFCAB14, EFEMP1, EFNB1, EFNB2, EGFLAM, EGFR, EGR1, EGR3, EHBP1, EHD2, EIF4E3, ELK3, ELMOD3, EMCN, EMILIN2, EMP1, EMX2, ENDOU, EOGT, EPAS1, EPB41L2, EPDR1, EPHA2, EPHA4, EPHB1, EPS15, EPS8, ERAP1, ERG, ERICH4, ERVFRD-1, ESAM, ESR2, ESYT1, ETS1, ETS2, EVI5, EZH1, F3, F8, FAM107A, FAM110D, FAM135A, FAM13A, FAM13C, FAM149A, FAM168B, FAM171A1, FAM180B, FAM219B, FAM228A, FAM43A, FAM76A, FAM89A, FAT2, FAT4, FAXDC2, FBLN5, FBXL17, FBXL3, FBXL5, FBXO17, FBXO31, FBXO33, FBXW7, FERMT2, FEZ1, FGD4, FGF1, FGF2, FGF7, FGF9, FGL2, FHIP2A, FHL1, FHL5, FHOD3, FIGN, FILIP1, FLI1, FLNC, FLRT2, FLT1, FMNL2, FMO2, FNDC4, FNIP2, FOS, FOSB, FOXN3, FOXO1, FOXO4, FOXP2, FREM1, FRMD1, FRMD3, FRMD4A, FRMPD4, FRY, FXYD6, FYCO1, FYRD1, FZD4, GAB3, GABARAPL1, GABRA2, GABRE, GALNT15, GALNT8, GALR1, GARRE1, GAS1, GATA6, GCNT4, GCOM1, GDF10, GDF5, GDPD5, GFAP, GFOD1, GFRA2, GHR, GID4, GIMAP4, GIMAP5, GIMAP6, GIMAP8, GIPC2, GIT2, GLDN, GLYAT, GLYCTK, GNAI1, GNAL, GNE, GNG2, GPAM, GPAT3, GPD1, GPER1, GPIHBP1, GPLD1, GPR12, GPR146, GPR17, GPRASP1, GPRASP2, GPRC5B, GPX3, GRIA1, GRID1, GRIN2B, GRK3, GRK5, GSTM5, GUCY1A1, GULP1, GYG2, GYPC, GYPE, GYS2, H6PD, HABP4, HADHA, HAND2, HAS3, HBEGF, HBP1, HCAR2, HCAR3, HCFC2, HDAC4, HEPACAM, HEPN1, HFM1, HGF, HIF3A, HIPK3, HLF, HOGA1, HOOK3, HOXA10, HOXA3, HOXA4, HOXA7, HOXA9, HPSE2, HRCT1, HSD17B11, HSD17B13, HSPA12A, HSPA12B, HSPB6, HSPB7, HTR2A, HTR4, HYAL1, HYCC1, ID1, ID4, IFNGR1, IGF1, IGSF10, IHO1, IKZF4, IL15RA, IL17D, IL33, IMMP2L, INHBB, INKA2, INMT, INPP5K, INSYN2B, IQSEC1, IQSEC3, IRAK2, IRS2, ISM1, ITGA9, ITIH5, ITM2A, ITM2B, ITSN1, JADE1, JAG1, JAK1, JAM3, JAZF1, JUN, KALRN, KANK1, KANK2, KAT2B, KATNAL1, KCNAB1, KCNB1, KCNE1, KCNIP2, KCNJ16, KCNJ2, KCNJ8, KCNT2, KCTD12, KDR, KIAA0408, KIAA1614, KIF13A, KIF17, KIF26A, KL, KLB, KLF10, KLF11, KLF13, KLF15, KLF2, KLF4, KLF6, KLF9, KLHDC1, KLHL21, KLHL29, KLHL3, KLHL30, KLHL31, KSR1, KY, L3MBTL4, LAMA4, LAMC1, LARP6, LATS2, LCA5, LCN10, LDB2, LDB3, LEP, LEPR, LEPROT, LETMD1, LGI4, LGR4, LHCGR, LHFPL6, LHX6, LIFR, LIMA1, LIMS2, LMO2, LMO3, LMOD1, LMX1A, LONRF1, LOXL4, LPAR1, LPCAT2, LPIN1, LPL, LRCH1, LRCH2, LRP1, LRP1B, LRP4, LRRC2, LRRC34, LRRC8C, LRRN3, LRRN4CL, LRRTM2, LURAP1, LUZP1, LVRN, LYNX1, LYVE1, MAB21L1, MAF, MAFK, MAGI1, MAMDC2, MAML2, MAN2A2, MAOA, MAP1LC3B, MAP1LC3C, MAP3K3, MAP3K5, MAP3K8, MAP7D3, MASP1, MATN2, MBNL1, MBNL2, MBNL3, MCAM, MCC, MCTP1, MDFIC, MECOM, MECP2, MEDAG, MEF2C, MEIS1, MEIS2, MEOX1, MEOX2, MEST, MET, MFAP4, MFNG, MGAT3, MGLL, MICU3, MITF, MKNK1, MLXIPL, MLYCD, MME, MMP28, MMRN1, MMRN2, MOB3B, MOB3C, MOCS1, MPDZ, MPHOSPH8, MPL, MPPED2, MPRIP, MPZ, MRAS, MRC1, MRGPRF, MSRA, MSRB3, MSX1, MTFR1L, MTMR10, MTMR9, MTURN, MTUS1, MXRA7, MYCBP2, MYCT1, MYEOV, MYH11, MYL9, MYLK, MYOC, MYOCD, MYRIP, N4BP2L1, NAALAD2, NATD1, NCALD, NCOA1, NDEL1, NDN, NDNF, NDRG2, NECAB1, NEDD9, NEK9, NEXN, NFAT5, NFIB, NFIX, NGFR, NIBAN1, NIPSNAP3B, NLGN1, NLRP1, NMNAT2, NMT2, NMUR1, NNAT, NOD1, NODAL, NOTCH4, NOVA1, NPHP3, NPR1, NPY2R, NR3C1, NR3C2, NR5A2, NRG2, NRIP2, NRN1, NRP1, NTRK2, NWD2, NYAP1, OAF, OGN, OLFML1, OLFML2A, OSBPL1A, OSR1, P2RX6, P2RY14, P3H2, PABIR1, PAFAH1B1, PALM, PALM2AKAP2, PAMR1, PAPPA2, PARM1, PCARE, PCDH11Y, PCDH18, PCDH19, PCDH9, PCDHGA3, PCDHGA9, PCDHGB6, PCDHGB7, PCGF5, PCK1, PCNX1, PCSK5, PCYOX1, PDE11A, PDE1A, PDE1B, PDE1C, PDE2A, PDE3B, PDE7B, PDGFD, PDGFRA, PDK4, PDZD2, PDZRN3, PEAK1, PEAR1, PECAM1, PELI1, PELI2, PER1, PFKFB3, PGAP4, PGM5, PHACTR2, PHF24, PHLDA3, PHLDB1, PHLDB2, PHYHIP, PID1, PIGZ, PIK3R1, PINK1, PIP4P2, PIWIL2, PJA1, PKD2, PKDCC, PKHD1L1, PKNOX2, PLA2R1, PLAGL1, PLCL2, PLCXD3, PLD1, PLEKHF1, PLEKHH2, PLEKHM1, PLEKHM3, PLIN1, PLIN4, PLPP3, PLPP7, PLS3, PLSCR4, PLXNA4, PM20D1, PNMA8B, PNPLA2, PNRC1, POU6F1, PPARA, PPARGC1A, PPM1F, PPP1R12B, PPP1R16B, PPP1R1A, PPP1R3G, PRCD, PRDM16, PRDM8, PRELP, PRICKLE2, PRIMA1, PRKAA1, PRKAR2B, PRKCA, PRKD1, PRKN, PRNP, PROCR, PROK1, PROS1, PROX1, PRRG1, PRRG3, PRRT4, PRSS12, PRUNE2, PRXL2C, PTCH1, PTCHD1, PTEN, PTGDR, PTGDR2, PTGER3, PTGER4, PTGFR, PTGIS, PTPN14, PTPN21, PTPRB, PTPRG, PTPRM, PXDC1, QKI, RAB11FIP2, RAB6B, RAPGEF2, RAPGEF3, RASA3, RASD1, RASL12, RASSF8, RBFOX2, RBMS1, RBMS2, RBMS3, RBPMS, RBPMS2, RCAN2, RCBTB2, RECK, RELN, REV3L, RFTN2, RGL1, RGMA, RGS6, RGS7BP, RHOJ, RIMKLB, RIMS3, RNASE4, RND3, RNF112, RNF125, RNF145, RNF150, RNF180, RNF217, RNF38, ROBO4, ROR1, RPS6KA2, RPS6KA3, RRAGD, RRAS2, RSPO3, RUNDC3B, RUNX1T1, RUSC2, RYR3, S100B, S1PR1, SAA2, SAMD4A, SAP30L, SASH1, SATB1, SAV1, SBDS, SBF2, SCARA5, SCARF1, SCHIP1, SCN11A, SCN2B, SCN3A, SCN3B, SCN4A, SCN4B, SCN5A, SCN9A, SEC14L1, SEC31B, SECISBP2L, SEMA3A, SEMA3D, SEMA3G, SEMA6A, SEMA6D, SERINC1, SERTM1, SESN1, SFRP1, SGCG, SGK2, SH3BGRL2, SH3BP5, SH3D19, SH3GLB1, SH3TC2, SHE, SHISA3, SHMT1, SHOX, SHROOM4, SIDT2, SIK2, SIRPA, SKAP2, SKI, SKIDA1, SLC12A4, SLC12A6, SLC14A1, SLC16A12, SLC16A2, SLC16A7, SLC17A7, SLC19A3, SLC1A7, SLC22A3, SLC25A25, SLC25A26, SLC25A27, SLC25A30, SLC25A34, SLC26A4, SLC26A7, SLC27A1, SLC29A4, SLC2A4, SLC35G1, SLC4A4, SLC60A1, SLC6A2, SLC9A6, SLC9A9, SLCO1C1, SLCO3A1, SLITRK2, SLITRK3, SMAD4, SMAD9, SMIM10, SMIM3, SMOC1, SMYD1, SMYD4, SNCA, SNCAIP, SNRK, SNTB2, SNX1, SNX21, SOBP, SOCS2, SOCS5, SOD2, SOD3, SORBS1, SOX17, SOX5, SOX6, SOX7, SPART, SPRY1, SPRY2, SPTBN1, SRL, SRPX, SSPN, SSTR1, ST3GAL3, ST6GALNAC3, ST6GALNAC6, STARD13, STARD8, STAT5A, STAT5B, STON1, STX11, STX12, STX7, STXBP1, STXBP6, SUCLA2, SV2B, SVEP1, SWAP70, SYDE1, SYN2, SYNE1, SYNM, SYNPO, SYNPO2, SYT15, TACC1, TACR1, TAFA1, TAL1, TAMALIN, TANGO6, TBC1D2B, TBC1D4, TBX15, TCEAL7, TCF15, TCF21, TCF4, TCF7L2, TCN2, TDRD10, TEAD1, TEF, TEK, TENM1, TFPI, TGFBR2, TGFBR3, THRA, THRB, THRSP, THSD7A, THSD7B, TINAGL1, TJP1, TK2, TLE4, TLL1, TLN2, TLR4, TM4SF18, TMBIM1, TMCC3, TMEM100, TMEM132C, TMEM140, TMEM178A, TMEM220, TMEM245, TMEM255A, TMEM37, TMEM43, TMEM47, TMOD1, TMOD2, TMT1A, TMTC1, TNFRSF10D, TNFRSF1B, TNFRSF8, TNFSF12, TNIP1, TNS1, TOM1L2, TPPP, TPRG1L, TRARG1, TRDN, TRHDE, TRMT9B, TRPC6, TRPM3, TRPM6, TSC1, TSC22D1, TSHZ1, TSHZ2, TSLP, TSPAN7, TSPYL2, TTC28, TTC33, TTC7B, TTLL10, TUB, TWIST2, TXNIP, UACA, UNC13C, USP25, USP44, UST, UTRN, UTS2B, VAMP2, VAMP3, VCL, VEGFD, VGLL3, VIP, VIT, VLDLR, VPS13C, VPS13D, VSIR, VSTM4, WASF2, WASF3, WBP4, WFIKKN2, WNT1, WNT10B, WNT11, WSCD1, WSCD2, XPA, XPNPEP2, YAP1, YPEL4, ZBTB20, ZBTB4, ZBTB47, ZC3H12B, ZC3H12C, ZC3H6, ZCCHC24, ZDBF2, ZDHHC17, ZDHHC2, ZEB2, ZFAND5, ZFP2, ZFP36, ZFP36L1, ZFP36L2, ZHX3, ZNF106, ZNF25, ZNF423, ZNF502, ZNF559, ZNF677

Column: 12859_2017_1467_MOESM1_ESM.xlsx-Module_2-miRNA_sponge_interactions_470817
Genes (1125): AASS, ABCA1, ABCA10, ABCA5, ABCA8, ABCA9, ABCB1, ABCB5, ABCC9, ABCD2, ABHD6, ABI3BP, ABLIM1, ACACB, ACAD11, ACADL, ACADS, ACO1, ACSBG1, ACSL4, ACSM5, ACSS2, ACVR1C, ACVR2A, ACVRL1, ADAM33, ADAMTS1, ADAMTS18, ADAMTS3, ADAMTS5, ADAMTS9, ADAMTSL4, ADD1, ADD3, ADGRA2, ADGRB3, ADGRD1, ADGRF5, ADGRL2, ADGRL3, ADGRL4, ADH1B, ADH4, ADH5, ADIPOQ, ADM, ADPRH, ADRA1B, ADRB1, ADRB2, AFAP1L1, AGMO, AGO4, AHNAK, AIFM2, AK3, AKAP12, AKAP19, AKAP7, ALAD, ALDH1A1, ALDH1A2, ALKAL2, AMOTL1, AMOTL2, AMT, ANGPT1, ANGPTL1, ANGPTL2, ANGPTL5, ANGPTL7, ANK2, ANKDD1A, ANKMY2, ANKRD29, ANKRD53, ANO3, ANO6, ANTXR2, AOC3, AOX1, APCDD1, AQP1, ARAP3, ARHGAP10, ARHGAP20, ARHGAP21, ARHGAP23, ARHGAP24, ARHGAP31, ARHGAP42, ARHGAP6, ARHGEF10, ARHGEF15, ARHGEF4, ARHGEF40, ARHGEF6, ARHGEF7, ARID5B, ARL4A, ARRB1, ASB1, ASPNAT, ATG14, ATOH8, ATP1A2, ATP1B2, ATP2B4, ATP8B4, ATXN1L, AVPR1A, AVPR2, B3GALT1, B3GALT2, B4GALT6, BCL2L2, BCL6, BHLHE41, BHMT2, BLCAP, BMP2, BMP3, BMP6, BMPER, BMPR2, BNIP2, BOC, BTBD7, BTNL9, C10orf90, C14orf180, C19orf12, C1QTNF1, C1QTNF7, C1QTNF9, C22orf39, C2CD2, C6, C6orf120, CA3, CACHD1, CADM3, CALB2, CALCOCO1, CALD1, CALN1, CARD6, CASQ2, CAT, CAV1, CAV2, CAVIN1, CAVIN2, CBX6, CBX7, CCDC141, CCDC152, CCDC178, CCDC3, CCDC50, CCDC69, CCDC80, CCDC82, CCDC85A, CCL16, CCM2L, CCND2, CCNDBP1, CD200, CD209, CD300LG, CD302, CD34, CD36, CD93, CD99L2, CDADC1, CDC14B, CDC42EP2, CDH13, CDH23, CDH5, CDKN1C, CDO1, CELF2, CEP68, CEP85L, CERT1, CES2, CFL2, CHL1, CHRDL1, CHST3, CHST7, CITED2, CLASP1, CLCN4, CLCN6, CLDN11, CLDN5, CLEC1A, CLIC2, CLIC5, CLIP4, CLMP, CNKSR2, CNN1, CNRIP1, CNTFR, COL6A6, COLGALT2, CORO2B, CPEB1, CPED1, CPNE8, CREB5, CREBRF, CRHBP, CRIM1, CRTAC1, CRTAP, CRY2, CRYBG3, CSF1, CSRNP1, CTDSP2, CTIF, CTTNBP2, CUBN, CXCL12, CXCL14, CXCL2, CXCR2, CYB5R3, CYBRD1, CYGB, CYP26B1, CYP2U1, CYP3A4, CYP46A1, CYP7A1, CYRIA, CYTH3, CYYR1, CZIB, DAAM2, DAB2, DAB2IP, DACT2, DCN, DCP1A, DCUN1D3, DDIT4L, DDX3X, DEFB132, DENND2C, DENND5A, DENND5B, DEPP1, DGAT2, DHRS12, DIAPH2, DIP2C, DIPK1A, DIPK2B, DIXDC1, DLC1, DLGAP2, DLL1, DLL4, DMRT2, DMRT3, DMTN, DMXL1, DNAAF9, DNAJB4, DNAJC18, DNAJC27, DNER, DOC2B, DOCK4, DOCK9, DORIP1, DPT, DPY19L2, DPYD, DPYSL2, DSE, DSEL, DST, DTX1, DUSP1, DUSP3, EBF1, EBF2, EBF3, ECHDC1, ECHDC3, ECM2, EDA, EDNRB, EEPD1, EFCAB14, EFEMP1, EFNB1, EFNB2, EGFLAM, EGFR, EGR1, EGR3, EHBP1, EHD2, EIF4E3, ELK3, ELMOD3, EMCN, EMILIN2, EMP1, EMX2, ENDOU, EOGT, EPAS1, EPB41L2, EPDR1, EPHA2, EPHA4, EPHB1, EPS15, EPS8, ERAP1, ERG, ERICH4, ERVFRD-1, ESAM, ESR2, ESYT1, ETS1, ETS2, EVI5, EZH1, F3, F8, FAM107A, FAM110D, FAM13A, FAM13C, FAM149A, FAM168B, FAM171A1, FAM180B, FAM219B, FAM228A, FAM43A, FAM76A, FAM89A, FAT2, FAT4, FAXDC2, FBLN5, FBXL17, FBXL5, FBXO17, FBXO31, FBXO33, FBXW7, FERMT2, FEZ1, FGD4, FGF1, FGF2, FGF7, FGF9, FGL2, FHL1, FHL5, FHOD3, FIGN, FILIP1, FLI1, FLNC, FLRT2, FLT1, FMNL2, FMO2, FNDC4, FOS, FOSB, FOXN3, FOXO1, FOXO4, FOXP2, FREM1, FRMD1, FRMD3, FRMD4A, FRMPD4, FXYD6, FYCO1, FYRD1, FZD4, GAB3, GABARAPL1, GABRA2, GABRE, GALNT15, GALNT8, GALR1, GARRE1, GAS1, GATA6, GCNT4, GCOM1, GDF10, GDF5, GDPD5, GFAP, GFRA2, GHR, GID4, GIMAP4, GIMAP5, GIMAP6, GIMAP8, GIPC2, GIT2, GLDN, GLYAT, GLYCTK, GNAI1, GNAL, GNE, GNG2, GPAM, GPAT3, GPD1, GPER1, GPIHBP1, GPLD1, GPR12, GPR146, GPR17, GPRASP1, GPRASP2, GPRC5B, GPX3, GRIA1, GRID1, GRIN2B, GRK3, GRK5, GSTM5, GYG2, GYPC, GYPE, GYS2, H6PD, HABP4, HADHA, HAND2, HBP1, HCAR2, HCAR3, HCFC2, HDAC4, HEPACAM, HEPN1, HFM1, HIF3A, HIPK3, HLF, HOGA1, HOOK3, HOXA10, HOXA3, HOXA4, HOXA7, HOXA9, HPSE2, HRCT1, HSD17B11, HSD17B13, HSPA12A, HSPA12B, HSPB6, HSPB7, HTR2A, HTR4, HYAL1, HYCC1, ID1, ID4, IFNGR1, IGF1, IGSF10, IHO1, IL15RA, IL17D, IL33, IMMP2L, INHBB, INKA2, INMT, INPP5K, INSYN2B, IQSEC1, IQSEC3, IRAK2, IRS2, ISM1, ITGA9, ITIH5, ITM2A, ITM2B, ITSN1, JADE1, JAK1, JAM3, JAZF1, JUN, KALRN, KANK1, KANK2, KAT2B, KATNAL1, KCNAB1, KCNB1, KCNE1, KCNIP2, KCNJ16, KCNJ2, KCNJ8, KCNT2, KCTD12, KDR, KIAA0408, KIAA1614, KIF13A, KIF17, KIF26A, KL, KLB, KLF10, KLF11, KLF13, KLF15, KLF2, KLF4, KLF6, KLF9, KLHDC1, KLHL21, KLHL29, KLHL3, KLHL30, KLHL31, KSR1, KY, LAMA4, LAMC1, LARP6, LATS2, LCN10, LDB2, LDB3, LEP, LEPR, LEPROT, LETMD1, LGI4, LHCGR, LHFPL6, LHX6, LIFR, LIMA1, LIMS2, LMO2, LMO3, LMOD1, LMX1A, LONRF1, LOXL4, LPAR1, LPIN1, LPL, LRCH1, LRCH2, LRP1, LRP1B, LRP4, LRRC2, LRRC34, LRRC8C, LRRN3, LRRN4CL, LRRTM2, LURAP1, LUZP1, LVRN, LYNX1, LYVE1, MAB21L1, MAF, MAGI1, MAMDC2, MAML2, MAN2A2, MAOA, MAP1LC3C, MAP3K3, MAP3K5, MAP3K8, MAP7D3, MASP1, MATN2, MBNL1, MBNL2, MBNL3, MCAM, MCC, MCTP1, MDFIC, MECOM, MECP2, MEDAG, MEF2C, MEIS2, MEOX1, MEOX2, MEST, MET, MFAP4, MFNG, MGAT3, MGLL, MICU3, MITF, MKNK1, MLXIPL, MLYCD, MME, MMP28, MMRN1, MMRN2, MOB3B, MOB3C, MOCS1, MPDZ, MPHOSPH8, MPL, MPPED2, MPRIP, MPZ, MRAS, MRC1, MRGPRF, MSRA, MSRB3, MSX1, MTFR1L, MTMR10, MTMR9, MTURN, MXRA7, MYCBP2, MYCT1, MYEOV, MYH11, MYL9, MYLK, MYOC, MYOCD, MYRIP, N4BP2L1, NAALAD2, NATD1, NCALD, NCOA1, NDEL1, NDN, NDNF, NDRG2, NECAB1, NEK9, NEXN, NFAT5, NFIB, NFIX, NGFR, NIBAN1, NIPSNAP3B, NLGN1, NLRP1, NMNAT2, NMT2, NMUR1, NNAT, NOD1, NODAL, NOTCH4, NOVA1, NPHP3, NPR1, NPY2R, NR3C1, NR3C2, NR5A2, NRG2, NRIP2, NRN1, NRP1, NTRK2, NWD2, NYAP1, OAF, OGN, OLFML1, OLFML2A, OSBPL1A, OSR1, P2RX6, P2RY14, P3H2, PABIR1, PAFAH1B1, PALM, PALM2AKAP2, PAMR1, PAPPA2, PCARE, PCDH11Y, PCDH18, PCDH19, PCDH9, PCDHGA3, PCDHGB6, PCDHGB7, PCGF5, PCK1, PCNX1, PCSK5, PCYOX1, PDE11A, PDE1A, PDE1B, PDE1C, PDE2A, PDE3B, PDE7B, PDGFD, PDGFRA, PDK4, PDZD2, PDZRN3, PEAK1, PEAR1, PECAM1, PELI2, PER1, PFKFB3, PGAP4, PGM5, PHACTR2, PHF24, PHLDB1, PHLDB2, PHYHIP, PID1, PIGZ, PIK3R1, PINK1, PIP4P2, PJA1, PKD2, PKDCC, PKHD1L1, PKNOX2, PLA2R1, PLAGL1, PLCL2, PLCXD3, PLD1, PLEKHF1, PLEKHH2, PLEKHM1, PLEKHM3, PLIN1, PLIN4, PLPP3, PLPP7, PLS3, PLSCR4, PLXNA4, PM20D1, PNMA8B, PNPLA2, PNRC1, POU6F1, PPARA, PPARGC1A, PPM1F, PPP1R12B, PPP1R16B, PPP1R1A, PPP1R3G, PRCD, PRDM16, PRDM8, PRELP, PRICKLE2, PRIMA1, PRKAA1, PRKAR2B, PRKCA, PRKD1, PRKN, PRNP, PROCR, PROK1, PROS1, PROX1, PRRG1, PRRG3, PRRT4, PRSS12, PRUNE2, PRXL2C, PTCH1, PTEN, PTGDR, PTGDR2, PTGER4, PTGFR, PTGIS, PTPN14, PTPN21, PTPRB, PTPRG, PTPRM, PXDC1, QKI, RAB11FIP2, RAB6B, RAPGEF2, RAPGEF3, RASA3, RASD1, RASL12, RASSF8, RBFOX2, RBMS1, RBMS2, RBMS3, RBPMS2, RCAN2, RCBTB2, RECK, RELN, REV3L, RFTN2, RGL1, RGMA, RGS6, RGS7BP, RHOJ, RIMKLB, RIMS3, RNASE4, RND3, RNF112, RNF125, RNF150, RNF180, RNF217, RNF38, ROBO4, ROR1, RPS6KA2, RPS6KA3, RRAGD, RRAS2, RSPO3, RUNDC3B, RUNX1T1, RUSC2, RYR3, S100B, S1PR1, SAA2, SAMD4A, SAP30L, SASH1, SATB1, SAV1, SBDS, SBF2, SCARA5, SCARF1, SCHIP1, SCN11A, SCN2B, SCN3A, SCN3B, SCN4A, SCN4B, SCN9A, SEC14L1, SEC31B, SECISBP2L, SEMA3A, SEMA3D, SEMA3G, SEMA6D, SERINC1, SERTM1, SESN1, SFRP1, SGCG, SGK2, SH3BGRL2, SH3BP5, SH3D19, SH3GLB1, SHE, SHISA3, SHMT1, SHROOM4, SIDT2, SIK2, SIRPA, SKAP2, SKI, SKIDA1, SLC12A4, SLC12A6, SLC16A12, SLC16A2, SLC16A7, SLC17A7, SLC19A3, SLC1A7, SLC22A3, SLC25A26, SLC25A27, SLC25A30, SLC25A34, SLC27A1, SLC29A4, SLC2A4, SLC35G1, SLC4A4, SLC6A2, SLC9A6, SLC9A9, SLCO1C1, SLCO3A1, SLITRK2, SMIM10, SMIM3, SMOC1, SMYD4, SNCA, SNCAIP, SNRK, SNTB2, SNX1, SNX21, SOBP, SOCS2, SOCS5, SOD2, SOD3, SORBS1, SOX17, SOX5, SOX6, SOX7, SPART, SPRY1, SPRY2, SPTBN1, SRL, SRPX, SSPN, SSTR1, ST3GAL3, ST6GALNAC3, ST6GALNAC6, STARD13, STARD8, STAT5A, STAT5B, STON1, STX11, STX12, STX7, STXBP1, STXBP6, SUCLA2, SV2B, SVEP1, SYDE1, SYN2, SYNE1, SYNM, SYNPO, SYNPO2, SYT15, TACC1, TACR1, TAFA1, TAL1, TAMALIN, TANGO6, TBC1D2B, TBC1D4, TBX15, TCEAL7, TCF15, TCF21, TCF4, TCF7L2, TCN2, TDRD10, TEAD1, TEF, TEK, TENM1, TFPI, TGFBR2, TGFBR3, THRA, THRB, THRSP, THSD7A, THSD7B, TINAGL1, TK2, TLE4, TLL1, TLN2, TLR4, TM4SF18, TMBIM1, TMEM100, TMEM132C, TMEM140, TMEM220, TMEM245, TMEM255A, TMEM37, TMEM43, TMEM47, TMOD1, TMOD2, TMT1A, TMTC1, TNFRSF10D, TNFRSF1B, TNFRSF8, TNFSF12, TNIP1, TNS1, TOM1L2, TPPP, TPRG1L, TRARG1, TRDN, TRHDE, TRMT9B, TRPC6, TRPM3, TRPM6, TSC1, TSC22D1, TSHZ1, TSHZ2, TSLP, TSPAN7, TSPYL2, TTC28, TTC33, TTC7B, TTLL10, TWIST2, TXNIP, UACA, USP25, USP44, UST, UTRN, UTS2B, VAMP2, VAMP3, VEGFD, VGLL3, VIP, VIT, VLDLR, VSIR, VSTM4, WASF2, WASF3, WBP4, WNT1, WNT10B, WSCD1, WSCD2, XPNPEP2, YAP1, YPEL4, ZBTB20, ZBTB4, ZBTB47, ZC3H12C, ZC3H6, ZCCHC24, ZDHHC17, ZDHHC2, ZEB2, ZFAND5, ZHX3, ZNF106, ZNF25, ZNF423, ZNF677

Column: 12859_2017_1467_MOESM1_ESM.xlsx-Module_3-miRNA_sponges_1142; 12859_2017_1467_MOESM1_ESM.xlsx-Module_3-Unnamed_4
Genes (1134): AASS, ABCA10, ABCA5, ABCA8, ABCA9, ABCB1, ABCB5, ABCC9, ABCD2, ABI3BP, ABLIM1, ACACB, ACAD11, ACADL, ACADS, ACKR3, ACSBG1, ACSL1, ACSL4, ACSM5, ACSS2, ACVR1C, ACVR2A, ACVRL1, ADAM33, ADAMTS1, ADAMTS18, ADAMTS3, ADAMTS5, ADAMTS9, ADAMTSL4, ADD1, ADD3, ADGRA2, ADGRB3, ADGRD1, ADGRF5, ADGRL2, ADGRL3, ADGRL4, ADH1B, ADH4, ADH5, ADIPOQ, ADPRH, ADRB1, ADRB2, ADRB3, AFAP1L1, AGMO, AGO4, AGPAT2, AHNAK, AIFM2, AK3, AKAP12, AKAP19, AKAP7, ALAD, ALDH1A1, ALDH1A2, ALKAL2, AMOTL1, AMOTL2, AMT, ANGPT1, ANGPTL1, ANGPTL2, ANGPTL7, ANK2, ANKDD1A, ANKMY2, ANKRD29, ANKRD53, ANO3, ANO6, ANTXR2, AOC3, AOX1, APCDD1, AQP1, ARAP3, ARHGAP10, ARHGAP20, ARHGAP21, ARHGAP23, ARHGAP24, ARHGAP31, ARHGAP42, ARHGAP6, ARHGEF10, ARHGEF15, ARHGEF4, ARHGEF40, ARHGEF6, ARHGEF7, ARID4A, ARID5B, ARL4A, ARRB1, ARRDC3, ARRDC4, ASB1, ATOH8, ATP1A2, ATP1B2, ATP8B4, ATXN1L, ATXN3, AVPR1A, AVPR2, B3GALT1, B3GALT2, B4GALT6, BACH2, BCL2L2, BCL6, BDNF, BHMT2, BLCAP, BLTP1, BMP2, BMP3, BMP6, BMPER, BNIP2, BOC, BTNL9, C10orf90, C14orf180, C1QTNF7, C1QTNF9, C6, CA3, CACHD1, CADM2, CADM3, CALB2, CALCOCO1, CALN1, CAPN3, CARD6, CASQ2, CAST, CAT, CAV1, CAV2, CAVIN1, CAVIN2, CBX7, CCDC141, CCDC152, CCDC178, CCDC3, CCDC50, CCDC69, CCDC71L, CCDC82, CCDC85A, CCL16, CCM2L, CCND2, CCNDBP1, CCNG1, CD200, CD209, CD300LG, CD302, CD34, CD36, CDADC1, CDC14B, CDH13, CDH23, CDH5, CDKN1C, CDO1, CEBPA, CELF2, CEP68, CEP85L, CES2, CHL1, CHRDL1, CHST3, CHST7, CITED2, CLCN4, CLCN6, CLDN11, CLDN19, CLDN5, CLEC1A, CLIC2, CLIC5, CLIP4, CLMP, CLVS1, CLXN, CNKSR2, CNRIP1, CNTFR, COL14A1, COL6A6, COLGALT2, COQ8A, CORO2B, CPEB1, CPED1, CPM, CPNE8, CREB5, CREBRF, CRHBP, CRIM1, CRTAC1, CRY2, CRYBG3, CSDE1, CSGALNACT1, CSRNP1, CTDSP2, CTIF, CTTNBP2, CUBN, CX3CL1, CXCL12, CXCL2, CXCR2, CYGB, CYP26B1, CYP2U1, CYP3A4, CYP46A1, CYP7A1, CYRIA, CYTH3, CYYR1, DAAM2, DAB2IP, DACT2, DBX2, DCN, DCP1A, DDIT4L, DEFB132, DENND2C, DENND5A, DEPP1, DES, DGAT2, DHDDS, DHRS12, DIP2C, DIPK2B, DIXDC1, DLC1, DLGAP2, DLL1, DLST, DMRT2, DMRT3, DMTN, DNAAF9, DNAJB4, DNAJC18, DNER, DOC2B, DOCK4, DOCK9, DORIP1, DPT, DPY19L2, DPYD, DPYSL2, DSEL, DSG1, DST, DTWD1, DTX1, DUSP1, DUSP6, DYNC1I1, DYNC1LI2, EBF1, EBF2, EBF3, ECHDC1, ECHDC3, ECM2, EDA, EDN3, EDNRB, EEPD1, EFCAB14, EFEMP1, EFNB1, EGFLAM, EGFR, EGR1, EGR2, EHD2, EIF4EBP2, ELMOD3, EMCN, EMILIN2, EMP1, ENDOU, ENPP6, EOGT, EPAS1, EPB41L2, EPB41L4B, EPHA2, EPHA4, EPM2A, ERG, ERICH4, ERVFRD-1, ESAM, ESR2, ETS1, ETS2, EVI5, EZH1, F3, F8, FAM107A, FAM110D, FAM13A, FAM13C, FAM149A, FAM168B, FAM171A1, FAM180B, FAM219B, FAM228A, FAM43A, FAM76A, FAM89A, FAS, FAT2, FAT4, FAXDC2, FBLN2, FBLN5, FBXO17, FBXO31, FBXO40, FERMT2, FEZ1, FGD4, FGF1, FGF2, FGF7, FGF9, FGL2, FHL1, FHL5, FHOD3, FIGN, FLI1, FLNC, FLRT2, FMNL2, FMO2, FNDC4, FNDC5, FOS, FOSB, FOXN2, FOXN3, FOXO1, FOXO4, FOXP2, FREM1, FRMD1, FRMD3, FRMD4A, FRMPD4, FSTL1, FXYD6, FYRD1, FZD4, FZD5, GAB3, GABARAPL1, GABRA2, GABRE, GALNT15, GALNT8, GALR1, GARRE1, GAS1, GCOM1, GDF10, GDF5, GDPD5, GFAP, GFOD1, GFRA2, GHR, GID4, GIMAP4, GIMAP5, GIMAP6, GIMAP8, GIPC2, GLDN, GLYAT, GLYCTK, GNAI1, GNAL, GNE, GNG2, GPAM, GPAT3, GPD1, GPER1, GPIHBP1, GPLD1, GPM6A, GPR12, GPR146, GPR17, GPRASP1, GPRASP2, GPRC5B, GPX3, GRIA1, GRIA4, GRID1, GRIN2B, GRK3, GRK5, GRM7, GSTM5, GULP1, GYG2, GYPC, GYPE, GYS2, H6PD, HABP4, HADH, HADHA, HAND2, HCAR2, HCAR3, HCN1, HDAC4, HEPACAM, HEPN1, HFM1, HGF, HIF3A, HLF, HOGA1, HOOK3, HOXA3, HOXA4, HOXA7, HOXA9, HPSE2, HRCT1, HS3ST4, HSD17B11, HSD17B13, HSPA12B, HSPB6, HSPB7, HTR4, HYAL1, HYCC1, ID1, ID4, IFNGR1, IGF1, IGSF1, IGSF10, IHO1, IL15RA, IL17D, IL33, IMMP2L, INKA2, INMT, INPP5A, IQSEC1, IQSEC3, IRAK2, IRS2, ISM1, ITGA9, ITIH5, ITM2A, ITM2B, JADE1, JAM3, JCAD, JUN, KANK1, KCNAB1, KCNB1, KCNE1, KCNIP2, KCNJ16, KCNJ2, KCNJ8, KCNMB1, KCNT2, KCTD12, KDR, KIAA0408, KIAA1614, KIF13A, KIF17, KIF26A, KIT, KL, KLB, KLF10, KLF11, KLF13, KLF15, KLF2, KLF3, KLF4, KLF6, KLF9, KLHDC1, KLHDC8B, KLHL14, KLHL2, KLHL21, KLHL29, KLHL3, KLHL30, KLHL31, KMT2A, KSR1, L3MBTL4, LARP6, LATS2, LCA5, LCN10, LDB2, LEP, LEPR, LEPROT, LETMD1, LGI4, LGR4, LHCGR, LHFPL6, LHX6, LIFR, LIMS2, LMO2, LMOD1, LONRF1, LOXL4, LPCAT2, LPIN1, LPL, LRCH1, LRCH2, LRP1, LRP1B, LRP4, LRRC2, LRRC34, LRRC8C, LRRN3, LRRN4CL, LRRTM2, LURAP1, LUZP1, LVRN, LYNX1, LYVE1, MAB21L1, MAF, MAGI1, MAMDC2, MAML2, MAN2A2, MAOA, MAP1LC3C, MAP3K3, MAP3K5, MAP3K8, MAP7D3, MASP1, MATN2, MBNL1, MBNL2, MBNL3, MCAM, MCTP1, MDFIC, MECOM, MECP2, MEDAG, MEF2C, MEIS2, MEOX1, MEOX2, MEST, MET, MFAP4, MFNG, MGAT3, MGLL, MICU3, MLXIPL, MLYCD, MME, MMGT1, MMP28, MMRN1, MMRN2, MOB3B, MOB3C, MOCS1, MPDZ, MPHOSPH8, MPL, MPPED2, MPRIP, MPZ, MRAS, MRC1, MRGPRF, MSANTD2, MSN, MSRA, MSRB3, MTFR1L, MTMR10, MTURN, MXRA7, MYCBP2, MYCT1, MYEOV, MYH11, MYL9, MYLIP, MYOC, MYOCD, MYRIP, N4BP2L1, NAALAD2, NATD1, NCALD, NDEL1, NDN, NDRG2, NECAB1, NEGR1, NEK9, NEXN, NFAT5, NFIA, NFIB, NFIX, NIPSNAP3B, NISCH, NLGN1, NLRP1, NMNAT2, NMT2, NMUR1, NNAT, NOD1, NODAL, NOTCH4, NPAS3, NPHP3, NPR1, NPY2R, NR3C1, NR3C2, NR5A2, NRBF2, NRG2, NRIP2, NRN1, NTRK2, NWD2, NYAP1, OAF, OGN, OLFML1, OLFML2A, OPTN, OSBPL1A, OSR1, P2RX6, P2RY14, P3H2, PABIR1, PACRG, PAFAH1B1, PALM, PALM2AKAP2, PAMR1, PAPPA2, PAX3, PCARE, PCDH11Y, PCDH18, PCDH19, PCDH9, PCDHGA3, PCDHGA9, PCDHGB6, PCDHGB7, PCGF5, PCK1, PCNX1, PCSK5, PDE11A, PDE1A, PDE1B, PDE1C, PDE2A, PDE3B, PDE7B, PDE8A, PDGFD, PDGFRA, PDK4, PDP2, PDZD2, PDZRN3, PEAK1, PEAR1, PECAM1, PELI2, PER1, PER2, PFKFB3, PGAP4, PGM1, PGM5, PHF24, PHLDB1, PHLDB2, PHYHIP, PHYHIPL, PID1, PIGZ, PIK3R1, PINK1, PIWIL2, PKD2, PKDCC, PKHD1L1, PKIA, PKNOX2, PLA2R1, PLAGL1, PLCXD3, PLD1, PLEKHF1, PLEKHH2, PLEKHM1, PLEKHM3, PLIN1, PLIN4, PLN, PLPP3, PLPP7, PLS3, PLSCR4, PLXNA4, PM20D1, PNISR, PNMA8B, PNRC1, POU6F1, PPARA, PPARGC1A, PPM1F, PPP1R12B, PPP1R16B, PPP1R1A, PPP1R3G, PPP2R1B, PRCD, PRDM16, PRDM8, PRELP, PRIMA1, PRKCA, PRKD1, PRKN, PRNP, PROK1, PROS1, PROX1, PRRG1, PRRG3, PRRT4, PRSS12, PRUNE2, PRXL2C, PTCH1, PTGDR2, PTGER4, PTGFR, PTGIS, PTPN14, PTPN21, PTPRB, PTPRM, PTPRQ, PXDC1, QKI, QTMAN, RAB11FIP2, RAB12, RAB6B, RAPGEF2, RAPGEF3, RASD1, RASGEF1B, RASL12, RBFOX2, RBM33, RBMS1, RBMS2, RBMS3, RBPMS, RCAN1, RCAN2, RCBTB2, RECK, RELN, RETSAT, REV1, REV3L, RFTN2, RGL1, RGMA, RGS6, RGS7BP, RHOJ, RHOQ, RNASE4, RND3, RNF112, RNF125, RNF145, RNF150, RNF157, RNF180, RNF217, RNF38, ROBO4, ROR1, RPS6KA2, RPS6KA3, RRAS2, RSPO3, RUNDC3B, RUNX1T1, RUSC2, RYR3, S100B, S1PR1, SAA2, SAMD4A, SAMD5, SAP30L, SASH1, SATB1, SAV1, SBF2, SCARA5, SCARF1, SCHIP1, SCN11A, SCN2A, SCN2B, SCN3A, SCN3B, SCN4A, SCN4B, SCN5A, SCN9A, SEC14L1, SEC31B, SECISBP2L, SEMA3A, SEMA3D, SEMA3G, SEMA6A, SEMA6D, SERTM1, SESN1, SFRP1, SGCB, SGCG, SGK1, SGK2, SH3BGRL2, SH3BP5, SH3D19, SH3KBP1, SH3TC2, SHE, SHISA3, SHMT1, SHOX, SHROOM4, SIDT2, SIK1, SIK2, SIRPA, SKAP2, SKI, SLAIN1, SLC12A4, SLC12A6, SLC13A2, SLC14A1, SLC16A12, SLC16A7, SLC17A7, SLC19A3, SLC1A7, SLC22A3, SLC25A25, SLC25A26, SLC25A27, SLC25A30, SLC25A34, SLC26A4, SLC26A7, SLC27A1, SLC29A4, SLC2A4, SLC4A4, SLC60A1, SLC6A2, SLC9A6, SLC9A9, SLCO1C1, SLCO3A1, SLITRK2, SMAD9, SMIM10, SMOC1, SMYD1, SMYD4, SNCA, SNCAIP, SNRK, SNTA1, SNTB2, SNX1, SNX21, SOBP, SOCS2, SOCS3, SOD2, SOD3, SORBS1, SOS1, SOS2, SOSTDC1, SOX17, SOX5, SOX6, SOX7, SPART, SPRY1, SPRY2, SPTBN1, SRL, SRPX, SRSF5, SSPN, SSTR1, ST3GAL3, ST6GALNAC3, ST6GALNAC6, STARD8, STAT5A, STAT5B, STBD1, STON1, STX12, STXBP1, STXBP6, SV2B, SVEP1, SYN2, SYNE1, SYNM, SYNPO, SYNPO2, SYPL2, SYT15, TACC1, TACR1, TAFA1, TAL1, TAMALIN, TANGO6, TBC1D2B, TBC1D4, TBX15, TCEAL7, TCF15, TCF21, TCF7L2, TCN2, TDRD10, TEAD1, TEF, TEK, TENM1, TFE3, TFPI, TGFBR2, TGFBR3, THRA, THRB, THSD7A, THSD7B, TINAGL1, TJP1, TK2, TLE4, TLN2, TLR4, TM4SF18, TMBIM1, TMCC3, TMEM100, TMEM132C, TMEM170B, TMEM178A, TMEM220, TMEM245, TMEM255A, TMEM37, TMEM43, TMEM47, TMOD1, TMOD2, TMT1A, TMTC1, TNFAIP8, TNFRSF10D, TNFRSF1B, TNFRSF8, TNFSF12, TNS1, TOB2, TPPP, TPRG1L, TRARG1, TRDN, TRHDE, TRPC6, TRPM3, TRPM6, TSHZ1, TSHZ2, TSLP, TSPAN18, TSPAN7, TTC28, TTC33, TTLL10, TUB, TUBA8, TWIST2, TXNIP, TYRO3, UACA, UNC13C, USP44, UST, UTRN, UTS2B, VAMP2, VEGFD, VGLL3, VIP, VIT, VLDLR, VPS13D, VSIR, WASF2, WASF3, WBP4, WDFY2, WFIKKN2, WHAMM, WIF1, WNT11, WSCD1, WSCD2, XPA, XPNPEP2, YAP1, YPEL4, ZBTB20, ZBTB4, ZBTB47, ZC3H12B, ZC3H12C, ZC3H6, ZDBF2, ZDHHC17, ZDHHC2, ZEB2, ZFHX4, ZFP36, ZFP36L2, ZFYVE21, ZHX3, ZNF106, ZNF25, ZNF449, ZNF502, ZNF540, ZNF559, ZNF677
